Source: Rummagene, which extracts columns of genes from supplementary tables. Genes are given as human symbols even where the study used another organism, and not in the table's order.

Genes (6): GAPDH IL10 IL6 SLC8A1 SLC9A1 SOD2
Column: antioxidants-08-00526.nxml--Gene

Paper: PMC6912216
